Paper: PMC12685459
Source: Rummagene, which extracts columns of genes from supplementary tables. Genes are given as human symbols even where the study used another organism, and not in the table's order.

Column: fgene-16-1613682.nxml-TABLE_3-Key_gene
Genes (12): ANKRD29 EFEMP1 FAM20A FZD8 MAL MAP7D2 PHYHD1 PRKCB RDH12 REP15 STOX2 ZNF662
